Gene lists read by software from the paper's tables and supplementary files (Rummagene). Names were converted to human gene symbols, whatever the organism studied; row order is not kept.

Genes (483): AARS2, AARSD1, ABCA7, ABCA9, ABCG2, ACAP1, ACIN1, ADAMTS6, ADAP1, ADGRL1, AFF1, AFF3, AGAP6, AGER, AKAP17A, AKAP7, AKAP8, AMN1, AMPD2, AMPH, ANKHD1-EIF4EBP3, ANKRD11, ANKRD13D, ANKS3, AP2A2, ARHGAP24, ARHGAP4, ARHGAP9, ARHGEF1, ARHGEF2, ARHGEF7, ARID5B, ARNT2, ARRB2, ATAD3B, ATF7IP2, ATM, ATN1, ATP10A, ATP9A, AUTS2, AVIL, BASP1, BCAS4, BCL2A1, BCL6, BDP1, BMF, BRF1, BTG1, BTN2A1, BTN3A1, C2CD2L, C5AR1, CABLES2, CACNA1C, CAMK2G, CAMK4, CASZ1, CAV1, CBX4, CBX7, CCDC6, CCDC85C, CCDC88B, CCDC92, CCHCR1, CCZ1, CD14, CD34, CD37, CD44, CD79A, CDKN2D, CDYL, CELF1, CFAP251, CHD3, CHRM3, CIRBP, CIRSR, CLEC4A, CLMB, CLN3, CMC2, CMIP, CMPK2, CMYA5, CNOT1, CNTNAP1, COL24A1, COTL1, CREG2, CRELD2, CROCC, CRY2, CSNK1E, CSNK1G2, CSRNP1, CTSD, CUBN, CUTA, CXCL16, CXXC5, CYFIP2, DDAH2, DDX23, DGKA, DGKD, DGKQ, DHX30, DHX8, DIP2B, DIPK1A, DNAL1, DNASE1, DNASE2, DNHD1, DNM1, DOK2, DPF1, DPP9, DTX3, DUSP1, DUSP2, DUSP22, DUSP4, DVL1, DYNLL2, DYRK2, EFNB2, EFR3B, EGLN2, EIF4A1, ELK1, ELP5, EMC8, ENG, EVL, EXT1, EZH1, FAM219A, FAM222B, FBRS, FBRSL1, FBXO38, FCHSD2, FLYWCH1, FMN1, FMNL1, FMNL3, FOSB, FOXN3, FPGT-TNNI3K, FURIN, FZD8, FZD9, GALNT2, GALNT6, GARRE1, GCA, GFOD1, GNA12, GNAI2, GNPTAB, GOLGA2, GON4L, GSDMB, GSTP1, H2BC12, H4C3, H4C9, HECW2, HERPUD1, HES1, HIC1, HIVEP1, HIVEP3, HLA-B, HMGCS1, HNRNPUL1, HOXA3, HOXA5, HVCN1, ICAM1, ID2, IER2, IER5, IFFO2, IFI44L, IFNGR2, IGF1R, IGF2R, IGFBP6, IL17RA, IL1R2, IL23A, IL24, IL7R, INO80, INPP5K, IQGAP2, ITGB1, ITGB2, ITPKB, JARID2, JUNB, JUND, KATNIP, KDM2A, KDM2B, KDM7A, KIAA2013, KLF7, KMT2B, KRT7, LEF1, LIMS2, LMBR1L, LMF2, LMLN, LRCH1, LRRC43, LRRC69, LRRK1, LRWD1, LSM14B, LSM7, LTB, LVRN, MAF, MAFB, MAGEE1, MAML2, MAN1A2, MAP1A, MAP3K11, MAP3K7CL, MAP4K4, MAPKBP1, MBD6, MCAM, MDGA2, MED13L, MEF2C, MEX3C, MGRN1, MIDN, MINAR1, MKNK1, MLLT6, MLXIP, MN1, MNT, MOB3A, MOK, MPHOSPH8, MPRIP, MREG, MRPL55, MRPS24, MSL1, MTURN, MVD, MVK, MYO9B, MYPOP, NAA60, NATD1, NEDD9, NEGR1, NEIL1, NFATC2, NFKBIA, NHERF1, NHLRC3, NIBAN3, NKIRAS1, NLRP1, NOTCH1, NR3C1, NRCAM, NRDE2, NSUN2, NT5E, NUAK2, NYNRIN, OCEL1, OCIAD2, OVGP1, PAFAH2, PAG1, PAK1, PALB2, PALLD, PANX2, PAQR6, PBXIP1, PCDH9, PCSK5, PDE7A, PECAM1, PER1, PET100, PFDN5, PHKA2, PI4KA, PIEZO1, PIK3C2B, PIK3R1, PILRB, PIM2, PIM3, PIP5KL1, PITHD1, PLA2G6, PLEKHA2, PLEKHO1, PLLP, PLXND1, POLR2J3, POMT1, POU2F2, PPP1R10, PPP1R12C, PPP1R13L, PRKACA, PRKD2, PRKRIP1, PRMT2IP, PRMT6, PTGER4, RAB31, RAB33A, RAB4B, RANBP10, RAPGEF1, RASAL3, RASSF5, RBM17, RBM38, RBPMS, RELB, RERE, RFC1, RHOT2, RHPN1, RNASET2, RNF220, RPAIN, RPS27, RPS6KA2, RRAGC, RSPH4A, RSRC1, RWDD1, SACK1D, SACK1G, SAT2, SCRG1, SEMA3C, SERPINF1, SETD1B, SGIP1, SHFL, SIN3B, SIPA1, SIVA1, SLC13A4, SLC15A4, SLC30A5, SLC35E3, SLC38A1, SLC43A2, SLC4A4, SLC7A6, SLC8B1, SLCO5A1, SLITRK5, SMARCA4, SMIM3, SNRNP70, SNX33, SON, SOX11, SOX4, SP110, SPAG5, SPATA21, SPECC1, SPON1, SPRTN, SRSF4, SSBP3, SSH2, ST3GAL1, STAT6, STK10, STK4, STRBP, STRN4, STX3, STX6, SUSD1, TAF5, TBC1D17, TBX19, TCF3, TCF4, TCF7, TCF7L2, TECPR1, TFE3, THBS3, THY1, TLCD5, TLE5, TMEM106A, TMEM156, TMEM192, TMEM38A, TMSB10, TNFAIP3, TNFRSF1B, TNS3, TOP3A, TP53I11, TPM2, TRAF4, TRAPPC2B, TRIAP1, TRIB2, TSC22D1, TSC22D3, TTBK2, TTC13, TTC21A, TTN, UBE2Z, ULBP1, ULK1, UPF2, USF2, USP36, UTP14C, VAMP2, VHL, VIM, VPS13D, VPS37B, WDR20, WDR53, WFS1, WIPF2, WWOX, XIRP2, YPEL3, YTHDF1, ZBTB4, ZBTB7A, ZBTB8A, ZC3H13, ZFAND2A, ZFP36L1, ZMAT3, ZNF12, ZNF133, ZNF230, ZNF274, ZNF430, ZNF444, ZNF526, ZNF532, ZNF606, ZNF608, ZNF626, ZNF740, ZNF843, ZNRD2, ZP1, ZSCAN30, ZSWIM8, ZYX
Column: 13287_2024_3660_MOESM2_ESM.xlsx-Table_S1-Unnamed_1

Genes (310): A1BG, ACTN1, ACTN4, ACTR2, ADAM12, ADIRF, AKT1, AMIGO2, AMOTL2, ANLN, ANPEP, ANTXR2, ARCN1, ARHGAP11A, ARID5B, ARL6IP1, ASPH, ASPM, AURKA, BBLN, BZW1, C1orf122, CALU, CANX, CAP1, CAPN2, CAPRIN1, CCDC71L, CCL2, CCN1, CCN2, CCNA2, CCND2, CD248, CD44, CD81, CDC25B, CDC42EP3, CDC50A, CDCA8, CDCP1, CDH11, CDK1, CDKN1A, CEBPD, CELF1, CENPA, CENPB, CENPE, CENPF, CEP55, CKAP2, CKAP4, CKAP5, CKS2, CLMP, CLTC, COL12A1, COL1A1, COL1A2, COL3A1, COL5A1, COL6A1, COX14, CREB3L1, CRIM1, CSDE1, CXCL1, CXCL6, CXXC5, DAB2, DCBLD2, DCN, DDR2, DDX3X, DEPDC1, DHRS3, DHX15, DPYSL2, DST, ECT2, EEF2, EIF1AX, EIF3A, EIF3B, EIF4G1, EIF4G2, EIF4H, ELL2, ENC1, ENG, F3, FAM120A, FGF7, FGFR1, FILIP1L, FLNA, FLNC, FOXD1, FRMD6, FST, FSTL1, FTH1, FTL, GJA1, GLRX, GLS, GNA11, GNB1, GNG11, GRINA, GTF2I, GTSE1, H2AX, H4C3, HDGF, HEG1, HELLS, HES1, HIF1A, HJURP, HMGA1, HMGB2, HNRNPU, HSPA8, HSPB6, IFI27L2, IGFBP3, IGFBP4, IGFBP5, IL1B, IL33, IL6ST, IPO7, IRAK1, ITGA11, ITGA2, ITGA5, ITPRID2, JCAD, KCNK6, KCNMA1, KHSRP, KIF11, KIF14, KIF20B, KIF23, KIF2C, KPNA4, KPNB1, LAMP1, LARP1, LARP6, LASP1, LIF, LMNB2, LMO7, LOX, LOXL1, LOXL2, LRP1, LTBP1, LUM, MACF1, MAP1A, MAP3K20, MAP4K4, MBD2, MBNL1, MCL1, MCM3, MEST, MFGE8, MIDN, MKI67, MLLT11, MME, MMP14, MMP2, MMP24OS, MRPL52, MT-CO2, MT2A, MXD4, NEK7, NIBAN2, NICOL1, NME3, NOP56, NR2F1, NR2F2, NRP2, NUAK1, NUPR1, NUSAP1, OST4, P4HB, PABPC1, PABPC4, PALLD, PAPPA, PBX1, PDGFRA, PDLIM2, PEG10, PHLDA1, PIF1, PLAT, PLAU, PLEC, PLK1, PLOD2, PLS3, PLXNB2, PRC1, PRNP, PRR11, PRRC2A, PSAP, PTBP1, PTP4A1, PTP4A2, PTPN12, PTPN14, PTX3, PXDN, QSOX1, RAB31, RACGAP1, RAD21, RCN1, RGS4, RND3, RNF145, RPL23A, RPL34, RPS18, RPS26, RPS27L, RRM1, RRM2, RTL8C, RTN4, SACK1D, SAT1, SEC61A1, SELENOM, SELENOW, SERF2, SERPINE1, SERPINE2, SERPINH1, SGO1, SGO2, SHC1, SLC12A8, SLC20A1, SLC38A2, SMIM3, SMTN, SMURF2, SNRPN, SPARC, SPOCD1, SPOCK1, SPON2, SPTBN1, SRSF1, SSR1, STARD7, STC1, SURF4, SYNPO, TACC3, TBX2, TCAF1, TENT5A, TFPI2, TFRC, TGFBI, TGM2, TGOLN2, THBS2, THY1, TIMP2, TIMP3, TM9SF3, TMEM158, TMEM200A, TMEM219, TMPO, TOP2A, TOR4A, TPST1, TPX2, TRAM2, TRIOBP, TTC3, UACA, UBE2C, UHRF1, USP22, VCAN, VCL, VEGFC, VMP1, WLS, ZBED11, ZMAT3, ZNF703
Column: 13287_2024_3660_MOESM4_ESM.xlsx-Table_S5-Unnamed_1

Genes (197): A1BG, AAK1, ADAMTS6, ADM, ANKRD1, ARHGAP11A, ARL6IP1, ARLN, ASPM, ATF4, ATP2B1, ATP5F1E, AURKA, AURKB, BDNF, BRI3, C12orf57, C12orf75, C1orf122, CCDC80, CCN2, CCNA2, CDCA8, CDH2, CDK1, CDKN1A, CDKN2D, CEBPD, CEMIP, CENPA, CENPE, CENPF, CEP55, CHCHD10, CKAP2, CKAP4, CKS2, CLMB, CLTB, CMSS1, COL1A1, COL1A2, COL3A1, COL4A2, COL5A1, COL5A2, COMMD6, COPZ2, COX7A1, COXFA4L2, CREB3, CREB3L1, CRELD2, CRIP2, CTSZ, DAB2, DCTPP1, DDIT3, DNAJB9, DSTN, EHD2, EIF1AY, ERLEC1, EVA1B, FAM177A1, FJX1, FN1, FSTL1, FSTL3, FTH1, FTL, GAS6, GDF15, GDNF, GLRX, GPRC5A, GREM1, GTSE1, GUK1, H1-0, H1-10, H2AX, H4C3, HEBP2, HERPUD1, HES1, HMGB2, HP1BP3, HSBP1L1, ID1, ID3, IFI27, IFI27L2, IFI6, IFITM3, IFT20, IGFBP3, IGFBP5, IGFBP6, INHBA, ISG15, JOSD2, KIF23, KIF2C, KLF6, KRT19, KRTAP2-3, LMO4, LOX, LRRFIP1, LY6E, LYPD1, MAP1A, MFGE8, MKI67, MLLT11, MMP23B, MMP24OS, MSRB2, MT1E, MXD4, MYL9, NBDY, NDUFB2, NICOL1, NREP, NUCB2, NUPR1, NUSAP1, OST4, PAPPA, PDLIM2, PHPT1, PIF1, PLK1, POSTN, PPIA, PRRX1, PSRC1, RALA, RFLNB, RNF7, RPS27L, RPS4Y1, RRAS, RRBP1, RTL8C, S100A10, S100A16, S100A4, S100A6, SACK1D, SAT1, SEC11C, SEC61B, SELENOM, SELENOS, SERF2, SERP1, SERPINE1, SERPINE2, SGO1, SGO2, SH3BGRL3, SH3PXD2A, SHC1, SPARC, SPDL1, SPHK1, SQSTM1, STC2, STMP1, SULF1, TDG, TGM2, THBS1, TIMM10, TIMP3, TMEM134, TMEM219, TMSB4X, TNFRSF12A, TOP2A, TPM1, TPT1, TPX2, TRIB3, TTC3, TWIST2, TXNRD1, UBE2C, UBE2F, UBE2S, UQCR11, VAMP5, VAT1, ZFP36L1
Column: 13287_2024_3660_MOESM4_ESM.xlsx-Table_S5-Unnamed_3

Genes (1086): AAMP, ABCF3, ACAA2, ACADVL, ACAT1, ACAT2, ACOT9, ACTA2, ACTB, ACTG1, ACTG2, ACTN1, ACTR10, ADAM19, ADAM9, ADAMTS6, ADH5, ADI1, ADPGK, ADRM1, AEBP1, AHNAK, AHSA1, AIMP1, AIMP2, AKAP12, AKAP9, AKR1B1, ALG14, AMFR, ANGPTL4, ANPEP, ANTXR2, ANXA1, ANXA10, ANXA2, ANXA5, ANXA6, ANXA7, AP1S1, AP2M1, APEX1, APLP2, APMAP, APOBEC3C, APOL2, APP, APRT, ARF1, ARF4, ARL1, ARL3, ARL6IP1, ARPC3, ARPC4, ARPC5, ASPH, ASPM, ATF4, ATIC, ATOX1, ATP13A1, ATP1A1, ATP1B1, ATP1B3, ATP2A2, ATP2B1, ATP2B4, ATP5F1A, ATP5F1B, ATP5F1C, ATP5IF1, ATP5MC2, ATP5MC3, ATP5MF, ATP5MG, ATP5MJ, ATP5MK, ATP5PB, ATP5PD, ATP5PO, ATP6AP1, ATP6AP2, ATP6V0E1, ATP6V1E1, ATP6V1F, ATXN10, AURKA, AURKB, AXL, B2M, B4GALT1, BANF1, BAZ1A, BCAP31, BCAS2, BDKRB1, BIRC5, BLVRA, BLVRB, BOP1, BRIX1, BSG, BTF3, BUB3, BZW2, C12orf57, C12orf75, C14orf119, C1D, C1GALT1C1, C1QBP, C1orf56, CACYBP, CADM1, CALD1, CALM1, CALM2, CALR, CALU, CANX, CAPZA1, CAPZB, CAVIN1, CBR1, CBX6, CCDC47, CCDC80, CCL2, CCN1, CCN2, CCNA2, CCNB1, CCNB2, CCT2, CCT3, CCT4, CCT5, CCT6A, CCT7, CCT8, CD151, CD2BP2, CD44, CD47, CD55, CD59, CD63, CD9, CD99, CDC123, CDC20, CDC37, CDC42, CDC42SE1, CDC45, CDCA3, CDCA8, CDH2, CDK1, CDK5RAP1, CEMIP, CENPA, CENPE, CENPF, CENPM, CENPU, CEP55, CETN2, CFAP298, CFH, CFL1, CFL2, CHCHD2, CHCHD3, CHMP2A, CHMP5, CHP1, CKAP2, CKAP4, CKS1B, CKS2, CLDN11, CLEC11A, CLIC1, CLNS1A, CLSPN, CLSTN1, CLTA, CLTC, CLU, CNIH4, CNN3, CNOT9, COL16A1, COL1A1, COL1A2, COL3A1, COL4A2, COL5A1, COL5A2, COL6A1, COL6A2, COL6A3, COL8A1, COLGALT1, COMMD9, COPA, COPE, COPS3, COPS4, COPS5, COPS6, COPZ1, CORO1B, CORO1C, COX4I1, COX5A, COX5B, COX6A1, COX6C, COX7A1, COX7A2L, COX7B, COX7C, COXFA4, CPA4, CRELD2, CRIM1, CSNK2B, CSRP1, CSRP2, CSTB, CTHRC1, CTNNA1, CTNNB1, CTSA, CTSB, CTSC, CTSD, CTSL, CTTN, CUTA, CXCL1, CYB5B, CYB5R1, CYBA, CYC1, CYCS, CYSTM1, DAD1, DBN1, DCAF13, DCN, DCTN2, DCTN3, DDOST, DDR2, DDRGK1, DDT, DDX21, DDX39A, DDX46, DDX5, DDX56, DEGS1, DEPDC1, DHRS7, DHX29, DHX9, DKK1, DKK3, DNAJA1, DNAJB11, DNAJC1, DNAJC3, DNAJC7, DNAJC8, DNMT1, DOLK, DPM1, DPP3, DSG2, DST, DTD1, DUT, DYNC1H1, DYNC1LI2, DYNLRB1, DYNLT1, EBNA1BP2, EBP, ECE1, ECH1, ECHS1, ECI2, ECM1, EDF1, EEF1A1, EEF1B2, EEF1D, EEF2, EGFR, EID1, EIF1, EIF1AY, EIF2B3, EIF2S1, EIF2S3, EIF3A, EIF3D, EIF3E, EIF3F, EIF3G, EIF3H, EIF3I, EIF3K, EIF3L, EIF3M, EIF4A1, EIF4A3, EIF4E, EIF4E2, EIF4G1, EIF5A, EIF5AL1, EIF6, ELAC2, ELP2, EMC3, EMC7, EMG1, EMILIN1, EMP3, ENO1, EPRS1, ERGIC3, ERP29, ERP44, ESD, ESYT1, ETFA, ETFB, ETHE1, EWSR1, EXOSC3, EXOSC8, EXOSC9, EXT1, EXT2, EZR, FABP5, FAM50A, FAP, FARSB, FAU, FBLN1, FBN1, FDPS, FEN1, FH, FHL2, FKBP10, FKBP1A, FKBP3, FLNA, FLNB, FLNC, FN1, FSTL1, FSTL3, FUCA2, FUS, FXYD5, GADD45B, GALNT2, GANAB, GAPDH, GAS6, GET3, GGH, GGNBP2, GHITM, GINS2, GLA, GLB1, GLG1, GLIPR1, GLRX, GLRX2, GLRX3, GLT8D1, GMNN, GOLIM4, GPAA1, GPC1, GPX8, GREM1, GRN, GRPEL1, GSN, GSTM3, GSTO1, GSTP1, GTSE1, GUSB, H3-3B, HACD3, HACL2, HADHA, HAPLN1, HARS1, HAUS1, HAX1, HEG1, HERPUD1, HES1, HEXA, HEXB, HINT1, HLA-A, HLA-B, HLA-C, HLA-E, HM13, HMGB1, HMGB2, HMGB3, HNRNPA1, HNRNPA2B1, HNRNPDL, HNRNPH1, HNRNPH3, HNRNPM, HPF1, HPRT1, HSD17B10, HSP90AA1, HSP90AB1, HSP90B1, HSPA5, HSPA8, HSPA9, HSPB1, HSPD1, IAH1, ID3, IDH3G, IER3, IFI27L2, IFI6, IFITM3, IFNGR1, IFT25, IGFBP6, IGFBP7, IKBIP, IL33, ILF2, ILK, IMPDH2, INHBA, INTS11, IQGAP1, IQGAP3, ISG15, ITGA5, ITGB1, ITGB5, ITM2B, ITM2C, JMJD6, JUNB, KARS1, KDELR2, KIF20B, KIF5B, KNSTRN, KPNA2, KRT18, KRT19, KRT8, KTN1, LAMB1, LAMC1, LAMP1, LAMP2, LAPTM4A, LDHA, LDHB, LGALS1, LGALS3, LGALS3BP, LGMN, LIPA, LMAN1, LMAN2, LMF2, LMNA, LOX, LOXL2, LRP10, LRPAP1, LRRC59, LRRC75A, LTBP2, LUM, LUZP1, MACF1, MAD2L1, MAGED1, MAGED2, MAGOH, MAMDC2, MAN1B1, MAN2B2, MANF, MAP1A, MAP1B, MAP1LC3B, MAP4, MCM7, MCTS1, MDH1, MDH2, MED8, MESD, MFAP5, MFGE8, MGAT1, MGST1, MGST3, MICOS10, MKI67, MLLT11, MMP1, MMP14, MMP2, MOB4, MRC2, MRFAP1, MRPL13, MRPL15, MRPL22, MRPL24, MRPL28, MRPL3, MRPL32, MRPL47, MRPS2, MRPS21, MRPS23, MRPS6, MRPS7, MRTO4, MSN, MT-ATP6, MT-CO1, MT-CO2, MT-CO3, MT-CYB, MT-ND1, MT-ND2, MT-ND3, MT-ND4, MT-ND4L, MT-ND5, MT-ND6, MTCH2, MVP, MXRA8, MYDGF, MYH9, MYL12A, MYL12B, MYL6, MYL9, MYOF, NAA10, NACA, NAGK, NANS, NAP1L1, NASP, NCLN, NCOR1, NCSTN, NDC80, NDN, NDUFA1, NDUFA10, NDUFA12, NDUFA13, NDUFA6, NDUFA8, NDUFA9, NDUFAB1, NDUFB11, NDUFB3, NDUFB4, NDUFB5, NDUFB6, NDUFB8, NDUFC2, NDUFS2, NDUFS3, NDUFS4, NDUFS5, NDUFV2, NECTIN2, NEFM, NEMF, NEU1, NIFK, NME1, NNMT, NOC2L, NOL7, NOP56, NOP58, NOTCH2, NPM1, NPPB, NQO1, NRP1, NT5E, NUCB1, NUCB2, NUCKS1, NUCLEOLIN, NUDC, NUDT5, NUF2, NUP37, NUPR1, NUSAP1, OLA1, OLFML3, ORMDL2, OS9, OSTC, P3H1, P3H3, P3H4, P4HA2, P4HB, PARK7, PBDC1, PCMT1, PCNA, PCOLCE, PDCL3, PDHA1, PDIA3, PDIA4, PDIA6, PDZD11, PEPD, PFDN4, PFDN5, PFKP, PFN1, PGAM1, PGK1, PHB1, PHF20L1, PHGDH, PHKG1, PIGT, PIMREG, PKM, PLAT, PLAU, PLAUR, PLD3, PLEC, PLIN2, PLK1, PLOD1, PLOD2, PLOD3, PLP2, PLTP, PLXNB2, PMPCA, POLR1C, POLR2E, POLR2G, POLR2K, POMP, PON2, POSTN, PPA1, PPIA, PPIB, PPIH, PPP1CA, PPP1CB, PPP1R12A, PPP1R7, PPP4C, PRDX1, PRDX2, PRDX4, PRDX5, PRDX6, PRKCSH, PRKDC, PRMT1, PRPF31, PRPF40A, PRRC2C, PRSS23, PSAP, PSMA1, PSMA2, PSMA3, PSMA4, PSMA5, PSMA7, PSMB1, PSMB2, PSMB3, PSMB4, PSMB5, PSMB6, PSMB7, PSMB8, PSMC1, PSMC2, PSMC3, PSMC4, PSMC5, PSMC6, PSMD1, PSMD11, PSMD12, PSMD13, PSMD14, PSMD2, PSMD3, PSMD4, PSMD6, PSMD7, PSMD8, PSME1, PSME2, PSMG1, PSMG2, PTDSS2, PTGES3, PTGR1, PTPN14, PTPRF, PTTG1, PTX3, PUF60, PXDN, QSOX1, RAB11A, RAB13, RAB5C, RABAC1, RAC1, RACK1, RAE1, RALA, RAMAC, RAN, RANBP1, RANBP2, RARS1, RBBP7, RBM25, RBM3, RBM42, RBM8A, RBX1, RCN1, RCN3, RDH11, REEP5, REXO2, RFC4, RHOA, RHOC, RHOT2, RNF181, RNH1, ROMO1, RPA3, RPF1, RPF2, RPL10, RPL10A, RPL11, RPL13A, RPL14, RPL19, RPL22, RPL22L1, RPL23, RPL23A, RPL24, RPL26, RPL26L1, RPL27, RPL3, RPL31, RPL35, RPL35A, RPL38, RPL39, RPL4, RPL5, RPL6, RPL7, RPL7A, RPL8, RPL9, RPLP2, RPN1, RPN2, RPS10, RPS11, RPS13, RPS15A, RPS17, RPS18, RPS24, RPS25, RPS27A, RPS27L, RPS3, RPS3A, RPS4X, RPS4Y1, RPS5, RPS6, RPS7, RPS9, RPSA, RRAGA, RRBP1, RRP7A, RSF1, RSL1D1, RSL24D1, RTCB, RTN4, RTRAF, RUVBL2, S100A10, S100A11, S100A13, S100A6, SAMM50, SAP18, SAR1A, SAR1B, SARAF, SBDS, SCARB2, SCP2, SDCBP, SDHA, SDHB, SDHC, SEC11A, SEC13, SEC22B, SEC31A, SEC61A1, SEC61B, SEC61G, SEC62, SEC63, SELENOM, SELENOS, SERPINB6, SERPINE1, SERPINE2, SERPINF1, SERPINH1, SF3B1, SF3B2, SF3B4, SF3B6, SGCE, SGO2, SH3PXD2A, SIL1, SKP1, SLC16A3, SLC1A5, SLC25A3, SLC25A5, SLC25A6, SLC2A1, SLC35F6, SLC38A2, SLC38A5, SLC3A2, SLC75A1, SLC7A1, SLC7A5, SMARCA4, SMC2, SMC4, SMTN, SMU1, SNRNP40, SNRNP70, SNRPA1, SNRPB2, SNRPC, SNRPD2, SNRPD3, SNU13, SNX3, SOD1, SON, SPARC, SPC24, SPC25, SPCS1, SPCS2, SPCS3, SPOCK1, SPPL2A, SPTAN1, SPTBN1, SPTLC2, SRI, SRP14, SRPX, SRRM2, SRSF3, SRSF5, SRSF6, SRSF7, SSB, SSBP1, SSR1, SSR2, SSR3, SSR4, STC2, STIP1, STMN1, STRAP, STT3A, STT3B, SUB1, SUCLG1, SUGT1, SUMO1, SURF4, SYNCRIP, SYNJ2, TAGLN, TAGLN2, TALDO1, TBCA, TBCB, TBL2, TCF25, TCIRG1, TCP1, TCTN3, TECR, TENT5A, TFG, TFPI2, TGFB1I1, TGFBI, TGOLN2, THBS1, THOC7, THRAP3, THSD4, TIMM10, TIMP1, TIMP3, TK1, TKT, TM4SF1, TM9SF2, TM9SF4, TMBIM4, TMBIM6, TMED9, TMEM161A, TMEM165, TMEM230, TMX2, TNFAIP6, TNFRSF11B, TNFRSF12A, TOP1, TP53, TPBG, TPI1, TPM1, TPM2, TPR, TPT1, TPX2, TRA2A, TRAPPC4, TRPV2, TSFM, TSLIG1, TSPAN4, TSPYL1, TUBA1A, TUBA1B, TUBA1C, TUBB, TUBB2A, TUBB4B, TUBB6, TUBG1, TUFM, TUSC3, TXN, TXNDC15, TXNDC17, TXNDC9, TXNL1, TYMS, UAP1, UBA1, UBA52, UBB, UBC, UBE2C, UBE2L3, UBE2N, UBE2S, UBE2T, UBR4, UBXN4, UCHL1, UCHL3, UFC1, UFD1, UFL1, UGGT1, ULBP2, UMPS, UQCRB, UQCRC1, UQCRC2, UQCRFS1, UQCRH, UTP11, UXT, VARS1, VASN, VBP1, VCAN, VCL, VCP, VDAC1, VDAC2, VDAC3, VIM, VMP1, VPS25, VPS29, WDR1, WDR18, WDR46, WDR83OS, WTAP, XBP1, XRCC5, XRCC6, XRN2, YARS2, YIPF5, YWHAE, YWHAH, ZNHIT1, ZWINT
Column: 13287_2024_3660_MOESM4_ESM.xlsx-Table_S5-Unnamed_5

Genes (149): ACTN1, ACTN4, ADIRF, AHNAK, ARID5B, ATOX1, ATP5F1E, ATP5ME, ATP5MK, BASP1, C19orf53, CALD1, CALU, CANX, CAP1, CAPN2, CAVIN1, CCDC80, CCL2, CCN2, CCND1, CD44, CDC42EP3, CDKN1A, COL1A1, COL1A2, COL6A1, COL6A2, COMMD6, COPS9, DAB2, DCBLD2, EEF2, EIF2S2, EIF4G2, ELOB, FGF7, FLNA, FN1, FRMD6, FSTL1, FTH1, FTL, GNAI2, GUK1, HDLBP, HMGA1, IER3, IGFBP5, ITGB1, KCNMA1, KPNB1, KRT10, KTN1, LOX, LRP1, MARCKS, MT-ATP6, MT-CO1, MT-CO2, MT-CO3, MT-CYB, MT-ND1, MT-ND2, MT-ND3, MT-ND4, MT-ND5, MT2A, MTDH, MYH9, MZT2B, NDUFAF8, NICOL1, NME4, NRP2, NT5E, OAZ1, OST4, P4HB, PABPC1, PLEC, POLR2L, PPDPF, PPP1R14B, PTP4A2, PXDN, RPL12, RPL13, RPL13A, RPL18A, RPL21, RPL23A, RPL27A, RPL28, RPL29, RPL34, RPL36, RPL37, RPL37A, RPL39, RPL41, RPLP0, RPLP1, RPLP2, RPS11, RPS12, RPS14, RPS18, RPS19, RPS2, RPS20, RPS21, RPS23, RPS26, RPS27, RPS28, RPS29, RPS8, RPSA, RRBP1, RTN4, S100A6, SEC61A1, SELENOW, SERF2, SERPINE1, SERPINE2, SERPINH1, SH3BGRL3, SLC20A1, SLC38A2, SPARC, SPON2, TGFBI, THY1, TIMP3, TLN1, TMA7, TMEM158, TMSB10, TMSB4X, TOMM7, TPT1, UBL5, UQCR11, UQCRQ, VCAN, VCL, YWHAZ
Column: 13287_2024_3660_MOESM5_ESM.xlsx-Table_S4-Unnamed_1

Genes (27): CCL2, CD200, COL3A1, CXCL1, CXCL8, EIF1AY, FGF7, GAPDH, GPRC5A, IGFBP5, ITGA2, KRT19, LRP1, LUM, MFF, MFGE8, MFN1, MFN2, PAPPA, PGAP1, PLAU, RPS4Y1, SLC25A17, TGFBI, TIMM17A, TIMM17B, TOMM20
Column: 13287_2024_3660_MOESM7_ESM.xlsx-Table_S6-Unnamed_2

Paper: PMC10913679
